Source: Rummagene, which extracts columns of genes from supplementary tables. Genes are given as human symbols even where the study used another organism, and not in the table's order.

Genes (6): C5, C3, C6, C2, C7, C4A
Column: v1.xml-Table_10-Cluster

Paper: PMC13514111
